Paper: PMC2242814
Gene lists read by software from the paper's tables and supplementary files (Rummagene). Names were converted to human gene symbols, whatever the organism studied; row order is not kept.

Column: pgen.0040032.st005.doc-0-Gene
Caption: Mendelian form of the disease (seed genes for each phenotype are listed in Tables S1–**S5**)  Literature Review Results for Metabolic Syndrome(113 KB DOC)  Click here for additional data file
Genes (27): APOC3, PPARA, SERPINE1, USF1, TNF, ACSM3, LMNA, GNB3, GHRL, CLOCK, APOE, UBL5, CD36, LTA, PPARG, SLC27A4, ADRB2, HSD11B1, FOXA2, IL6, AQP7, ALMS1, MMP3, GJA4, FABP2, ACE, TNFRSF1B

Column: pgen.0040032.st001.doc-0-Gene
Caption: the Mendelian form of the disease (seed genes for each phenotype are listed in **Tables S1**)  Literature Review Results for Hypertension(636 KB DOC)  Click here for additional data file
Genes (154): MAMDC2, SGK1, PTGES, TNFRSF1B, TIMM17A, NPHS1, AGTR2, NQO1, MFAP3, PTPN1, ADD1, EMILIN1, BDKRB1, SCNN1A, AMPD2, LMNA, DRD1, ALDH1A2, NDUFC2, GYS1, ESR1, HSD11B1, GNB5, CYBA, KLK1, ADRB2, TBXA2R, SLC17A1, TH, VEGFA, GULP1, EPHX2, NPPA, INSR, DPT, DGAT2, CYP11B1, GSTT2, EDNRA, PMVK, HYOU1, PRKCQ, LY6H, NCOA3, NOS1, AR, TGFB1, MGLL, SLC12A1, FMO3, GCK, MTHFR, NPR1, FUT3, GPX1, SMO, MED23, GSTM1, UBE2D2, COPS5, FUT4, LPL, SLC2A4, DRD2, SORL1, SHBG, CYP17A1, CXCL16, TRAK2, WNK1, HMOX2, APOC3, PTPRJ, AOX1, TMOD2, TNFSF12, NOS2, PTGS2, MAT2A, MEP1B, BDKRB2, SLC12A3, F2R, GNAS, THUMPD1, CLCNKB, ARHGAP8, GET1, GM2A, ACSM3, ESR2, MCAM, SOD1, CORIN, CYP11B2, CD36, NPR2, BHMT, ADRB3, EDN1, LANCL1, F2, SCNN1G, SCNN1B, SF3B1, RENBP, CYP2C8, HSD11B2, CYP3A5, PTGIS, TSPO, ACE, AGTR1, RPP25, GRK4, PKD2, SPARC, DPEP1, CYP2D7, EDN2, ADRA1B, CELA1, SQOR, PLOD2, PCSK6, ECE1, SDF2, KCNJ1, NR3C2, NOS3, FHL2, UGT1A6, IL18, RPL30, DCPS, DDT, LGALS1, PIGL, APOB, TBXAS1, PXYLP1, PKD1, AFM, MYH9, EDNRB, NPHS2, ADD2, GNB3, CYP21A2, ADRA2B, WNK3, VDR, REN, KIF1C

Column: pgen.0040032.st004.doc-0-Gene
Caption: Literature Review Results for Dyslipidemia(374 KB DOC)  Click here for additional data file
Genes (91): SAA4, APOH, MSR1, HMGCS1, PON2, PCSK9, APOE, LMNA, APOL1, SCD, CUBN, INSIG2, ACSM3, PNPLA2, LIPI, USF1, LRP8, NR1H4, SCP2, SAA2, LIPA, LIPE, PPARA, UCP1, ASIP, HMGCR, CLOCK, PCYT1A, ABCG5, APOC2, APOA5, FOXO1, CEBPA, FABP2, FASN, SCARB1, PLTP, PPARG, APOA4, CD36, PON1, SLC22A5, LDLRAP1, LPL, FABP1, ADIPOQ, CLU, LCAT, PPARD, HSD11B1, APOA1, ABCA1, AQP7, INSIG1, NFKB1, APOBEC1, NPY, MTTP, PEMT, APOC3, APOA2, PDZK1, CYP27A1, LRP1, NPC1, PNLIP, APOC1, HNF1A, LIPG, APOD, TNFRSF1B, SAA1, APOB, NPC1L1, RXRA, NR1H3, LPA, VLDLR, LRPAP1, CYP7A1, UBL5, ABCG8, LDLR, PDZK1IP1, PPARGC1A, ACAT1, HNF4A, CEL, LIPC, SCAP, CETP

Column: pgen.0040032.st006.doc-0-GeneSymbol
Caption: T2D pathways [53]. In total, we included 82 genes in the analysis (listed in **Table S6**)  Selection of Candidate Genes for Genotyping(93 KB DOC)  Click here for additional data file
Genes (74): KCNJ1, LIPE, PON1, RCAN1, GNAS, PPARD, LIPG, PIK3CG, EPHX2, NR1H4, SERPINA3, MAPK8, HNF1A, TFF1, NPPA, CD36, SOD1, SCARB2, SOAT1, PLA2G1B, PDX1, FGF2, ACE, MEF2A, UCP3, NOSTRIN, HSD11B1, AHSA1, EPHX1, ADRA2B, AGTR1, CETP, PIK3CB, PTPN1, IRS1, EGFR, PCSK1, APOB, PIK3CA, BCHE, AMFR, MAPK1, PSEN2, PTK2B, LPL, ADD1, LTA, PLA2G2A, NUDT6, ABCC8, SP1, IL1A, MMRN1, GSTT1, CREB1, CPA1, LDLR, FABP2, CARM1, PAX6, CXCL8, IL6, KCNJ11, PPARA, LPA, LCAT, PCSK7, ACSM3, UCP1, IAPP, MAPK14, DRD2, TNFRSF1B, NOS2
